Source: Rummagene, which extracts columns of genes from supplementary tables. Genes are given as human symbols even where the study used another organism, and not in the table's order.

Genes (7): SELL, CD8A, CD4, CD28, CCR7, PECAM1, CD27
Column: fimmu-10-01271.nxml--Marker
Caption: CD3CD4CD8CD27CD27*CD28CD31CD45ROCD62LCD197HLADRTCRγδ

Paper: PMC6585843
